Paper: PMC6528691
Gene lists read by software from the paper's tables and supplementary files (Rummagene). Names were converted to human gene symbols, whatever the organism studied; row order is not kept.

Column: fonc-09-00381.nxml--Predict_target
Caption: AKT1, VEGFA, VEGFB, VEGFC, PDGFR, TGF-βR2, MMP2, PTK2, SRC, SHC3, and GRB2, among others (**Table 1**)  Modulated microRNAs after 48 h hypoxia in SKOV3 ovarian cancer cells and predicted targets with functions associated to cancerHIF1ANSRCIN1FAM13PTGFRNVEGFAAKT1HIF-3APDGFRTGFBR2MMP2SRCHIF-1APDGFR2SHC1CDH8PTK2MAPK1MMP16SHC3GRB2CDH4HIF3AVEGFBVEGFCSHC4HIF1A
Genes (23): AKT1, CDH4, CDH8, GRB2, HIF1A, HIF1AN, HIF3A, MAPK1, MMP16, MMP2, PDGFRA, PDGFRB, PTGFRN, PTK2, SHC1, SHC3, SHC4, SRC, SRCIN1, TGFBR2, VEGFA, VEGFB, VEGFC
